Source: Rummagene, which extracts columns of genes from supplementary tables. Genes are given as human symbols even where the study used another organism, and not in the table's order.

Genes (42): ADH1C DNAJC12 FABP4 LTF KLHDC7B PLIN4 VIPR2 CD36 CACNG1 KCNJ3 ADIPOQ IL33 HMGCS2 C7 NTN4 PLIN1 SP5 MRAP LGALS12 SACK1E ANGPTL4 SYT1 TIMP4 S100B PLA2G3 GPD1 PON3 LRRC31 SLC5A1 SLC16A6 LPL LEP ADH1B PCOLCE2 CIDEA REEP6 GPRIN2 C6 NFKBIZ HPX CATSPERB NAT1
Column: pone.0266073.s001.xlsx-Hoja1-Unnamed_3
Caption: in tumors with high levels of Akt (Ser 473) and Akt (Thr 308) phosphorylation (**S1 Table**)  Gene transcription signatures associated with AKT pathway activations computed in the TCGA and GEO public available gene expression profiles of breast normal and tumoral tissue.Related to Additional file 2 and Fig 1.(XLSX)  Click here for additional data file

Genes (257): COL16A1 KLRF1 CCKAR RUNDC3A SORCS3 PCDH10 TRIM72 NKD1 ERICH2 CATSPERB NEURL1 LRRC31 NPFFR2 ADIPOQ PAX1 NRK LRRC9 C1orf116 KIAA1210 SLC5A1 CLCA2 HIF3A CHRDL1 CACNA1G FAM181B SP5 RTBDN HABP2 DMBT1 RFPL4B KCNN1 DPP4 GPC3 IRX6 TRARG1 HOXD9 PEBP4 H2AC13 RBM20 TMIGD2 CIDEC TRDN MRAP WFDC6 NEURL3 SHISAL1 ACP7 MS4A2 FUT9 HTR2B CHRM1 RPRM KIF21B ASPG SLC19A3 ELL3 C4BPB DES FRMPD4 EEF1A2 ZSCAN1 CALN1 PNMA3 FGF16 PTN SLC7A10 PRR33 LRCOL1 SLC44A5 PIGR CCR6 FRRS1L CIDEA PLA2G3 ANO3 CKMT1B MGP INSC H2AC25 CBS CHST8 SHISA9 ACKR1 PLEKHG7 SYT5 ACADL DLK1 CRISP2 PLIN1 LEP COX6A2 TREML1 ELAVL3 HOXB13 OXGR1 SLC27A2 LUZP2 LRRN4CL MAP1LC3C ODAM IGSF5 ADCYAP1 C1QTNF2 RUMY3 SORCS2 WDR86 ODAD3 CDH10 CLDN2 ZP1 HOXA13 SLC25A48 ABCB5 MFAP4 C6 KIF19 PCOLCE2 SOX2 EGLN3 KY NPC1L1 MAGEB17 ADH1C VTCN1 PEG10 SH3RF2 LGALS12 CHAD CTSG CLXN SH2D5 MAGEL2 ENTREP2 CNTN5 NCAM1 PPP1R1A RNF183 LTF VASN TTC29 GHRH SLC29A4 SLITRK3 TNMD MATN2 NTNG1 CCL21 SPINK5 EPGN ECRG4 MYO3B RHBDL3 PROKR1 AQP7 ROR2 VSTM2L SEMA3D CRYGN DRD4 CPXM1 MMP27 HOXA3 UNC5C HSPB7 CRIPTO GABRE CHRDL2 MYT1 ALB OR7D2 HTR3A SLC13A2 B3GALT5 WDR17 KLF17 CCIN OLFM4 RBP4 IGFBP5 CCNJL TMEM132E CHST13 SLC6A7 PKHD1 CSTL1 FLNC KCNS1 CMA1 C2orf72 CKMT1A SAA2 PPP1R16B CNTN6 HOXA2 SFTA2 ISM1 TIMP4 NAT2 GDF5 MUC2 TRIM7 TMEM215 KCNA1 AK5 MYL3 FDCSP GPR162 HOXC11 EHF VWCE SLC40A1 GPD1 SPX DUSP15 ADCY2 PHEX POU6F2 ZC3H12D RCVRN MAPK8IP2 CHST9 IRS2 GRIN2B SPACA4 THRSP BRINP3 CDSN MYEOV TEKT3 SPMIP9 SLC7A3 GPRIN2 ARHGAP40 SYCP1 IL1RAPL2 GRM7 PIK3C2G GPR78 PYDC1 ANKFN1 FBLN5 MMP23B CDH18 C14orf180 GRIA3 ATP13A5 GDNF MLIP HPCAL4 FUT1 TNFRSF11B CD300LG HCAR1 DMRTC2 ADAM33 TRH LHFPL4
Column: pone.0266073.s001.xlsx-Hoja1-Unnamed_6

Paper: PMC9004774
